Gene lists read by software from the paper's tables and supplementary files (Rummagene). Names were converted to human gene symbols, whatever the organism studied; row order is not kept.

Genes (344): FOXA3 TOLLIP MRPS25 ESS2 AP3D1 RGS11 STARD10 UBE2T SCYL1 EDF1 GAK ANGPTL6 BSCL2 DIP2C LRRC4B BLCAP NECAP2 TMEM225B FADD GNA12 AP1B1 RAB28 CEND1 SNAI3 SLC7A1 ELF3 TMEM160 LAMTOR4 NUDT16L1 ING5 ERI3 TULP2 RNPEP SOCS3 VCF1 AMN ANKS3 INTS10 PTBP1 RNF216 COPS6 LRCH4 CRY2 METTL26 LMOD1 SMARCD2 SMPD4 ADCK5 PLEKHM2 LIN37 TMEM102 TSPAN32 TSEN54 TRPC4AP MFAP2 MYO1D BRD9 PHKG1 MUS81 SYNGR3 MYMK PI4KB TNFRSF25 RABIF PDCD1 PLCD1 BARHL1 POFUT2 SELENOO RNF126 FOXN3 SNN IGLON5 ZNF335 CERS1 PTPRCAP ALPK2 SLC7A10 SPRN TECPR2 GNB1L PI4KA NFIC STOM SNCB SLC2A6 LETM1 GRIFIN GALK1 RUVBL1 ADRA2A PPP1R11 GLB1L SMARCD3 RBPMS CDK10 PGS1 BET1L PEX16 POLR3H C8G PRPF8 SPACA7 LSS CRELD1 ARHGEF7 YPEL1 DDOST VILL NUP214 NELFA GLIS2 MICALL2 ZMAT5 CLASRP IRF7 DTNBP1 ENO3 TMEM140 WIPI2 DNASE2 LYL1 MZT2B ATPAF2 CHCHD10 CAPS CTNS CLCN3 SRP68 GDPD5 LENG1 PPP4C ZFYVE21 UBE3C CASTOR1 RPN1 TNFRSF13C COMT IFI6 NTN1 KCNH2 SLC22A23 ACADVL NXPH3 SLC6A6 TXNRD2 GGACT SLC22A31 TSSC4 VPS37B COMP ANKRD9 TMEM120A AAMP GPR62 BRI3 ING4 ABCB9 CARMIL3 USP22 PANX2 CYSRT1 ZNHIT2 MRPL23 OTUB1 XRCC3 TMEM184A TAOK2 ALLC SGSM3 MAD1L1 ADAP1 TBC1D14 FICD CDK2AP2 CORO6 MRPL16 MAMDC4 NR2C2 TBC1D17 PKN1 DGCR8 MUTYH FSCN1 ZNRF1 ATP13A2 PACS1 RPL38 PRKCSH ERCC2 IGF1R DNAJB6 MED15 NFKB2 HSF1 SLC16A3 IFRD2 GFER TRAF3 CHST3 HM13 RUVBL2 NOS3 ITGB4 SCLY CAPZB HRAS RAB35 ARHGEF17 SCRT1 CARS2 SLC25A19 SPNS2 TRABD FAM131A HSD11B2 PLSCR3 ISYNA1 TCF25 TFPT ATP9B RASL10A PISD LTC4S RPS6KA2 TMEM131L CCNK ZNF444 RXRA TBCD NUCKS1 HIC2 INTS1 TFIP11 MRPS2 SREBF2 CELF1 PWWP2B NKX2-2 ZBTB40 SNRPD3 AP2A2 ACSF3 GRTP1 ZC3H4 SCN1B ROGDI DAGLA RNF166 NAPRT MATK CCDC88B SNAI1 PTOV1 EPN1 PNPLA2 UBA7 ROM1 PGM3 FASTK CHCHD6 CACNA1A ACAA1 SLC48A1 PLXNB2 ANO10 DRC4 ACAD9 SPECC1L NR2C2AP GMPPB MLC1 MYBPC3 EEF1AKMT1 CAMSAP1 CELSR2 SREBF1 POLRMT THYN1 CTSD EFNA4 ZNF787 TSPAN17 PEX6 NDUFB7 DEGS2 TCEA2 PDXK ITPK1 PRF1 EIPR1 ARHGDIG TSPAN11 KLC3 SLC25A34 ELOB GMDS ADM2 NUDT14 CD81 F7 SCO2 CAPN5 SIGIRR MAPK1 TBC1D31 USP20 TTC9B ID2 SULT2B1 CARS1 ZFAND3 NCAPH2 THAP7 GTF3C1 TUBGCP2 EPHA1 DVL2 FAM180B GSTT2 MRTFB TSR3 PEX11G MKNK2 B3GAT1 AGPAT3 YIPF2 CACFD1 APBA3 ALG12 UCK1 IL27 BCAS4 BIN3 LOXL1 RASA3 NAP1L4 SSBP4 SLX9 LDLRAP1 NUBP2 MPC1 NUP188 NFKBIL1
Column: Table_5.XLSX-Table_S5-Unnamed_15
Caption: cattle. In yak, the majority of DMRs (73.9%, 70,023 in 94,794) and DhMRs (87.8%, 12,**5**)  Click here for additional data file

Genes (532): SHARPIN CALML4 PTGIR HSPA1L FES RAP1GAP PDGFA AMBP RPL7 GHRL F10 TOP3A MPST SLC29A4 B3GAT2 RBM24 VPREB3 ZNF787 FASTK SYNGR3 TMEM88 CKM NDST1 LPAR2 KCNJ9 PEG10 TFAP2C CTDSP1 TPM4 CPNE6 ALG12 COX10 NR1H3 VWA7 SPINT1 COMT DLGAP1 H2BC21 TBR1 SLC2A11 SPEG RPS6KA4 POMC DYNC1H1 LAMB3 MAEA MBP MED31 MAG ZNF362 PANX2 ARPC1B ORAI2 IGF2 CAMK2A ASCL2 MRPL12 CD81 LZTS3 EPN1 WHR1 ILDR1 BATF2 CRYAB SAMD10 WBP1 SGCE DLL4 ATG4B SLC25A2 INPP5D FAM222A PNPLA2 YWHAZ SPAG7 FOXI1 EFS CILP2 CNTNAP1 INPP5E KCNH5 STAB1 TMEM59L ATP9B LBX2 ELF3 ALOX12 ECHS1 ARHGEF25 GLRX3 RANBP1 FUT7 IZUMO2 DDX17 RAMAC HCK EOMES RASGRP2 UBQLN1 ENC1 GMEB2 CNTFR DMRTC2 ACP5 COL11A2 QRFP APRT METRN GPR37L1 ITPR3 KCNMA1 TCF7 F7 MFAP3L AGAP2 IRF7 PLCL2 C5AR2 SPI1 SRD5A2 NODAL KCTD11 DLK1 ANGPTL4 GRWD1 TECPR2 PAX6 PARD6A PDE8A CPLX1 NACC2 GRB10 DSCC1 CASQ1 HSD17B14 HOXA5 NRIP3 YPEL1 OLFM1 TRAF1 HOXC5 TRAF3 VPREB1 WNT3 S1PR5 HSD3B7 LOXL1 PDCL2 NUP43 CYP11B1 RAPGEF1 INSRR FNDC11 TF SP140L CRABP2 IRX3 EHMT1 ADAMTS18 SSNA1 WNT16 TH ZSCAN25 HIC2 OTOP2 KIF1C ZNF444 HOGA1 ZFYVE21 CRCP FBXW5 LRP4 TP53I3 TRABD GLYR1 CA4 MEST KLHL25 NKPD1 EXOSC3 SIX5 AGXT NSMCE1 PLA2G2F MRPL23 TWIST2 FOXP4 CYP26A1 SOBP ABO LRRC4B ADPRHL1 PDE6B EVA1B GSDMD MFAP4 SLC67A1 DSTN SOAT1 MTBP TPP1 NAT14 PPP1CA ARL4C HSF1 SLC7A1 FKBP6 MLLT11 UBE2G2 WFIKKN2 FGF11 CHST13 CHST12 CADPS2 ZBTB46 GNAS GJB2 TTC16 SELENOV CCDC8 CYP1B1 GSTT2 RIMS3 FBXL8 LHPP OIP5 MTA2 USP3 LCAT PARVB B3GNT9 ESRP2 MAFK TPRG1L VAMP8 TMEM80 MAPK8IP2 ZNF703 ZBTB16 BAK1 SLC30A10 GBX2 GRAP2 UBE2L3 SRR SPAG11B SPRTN ONECUT1 NNAT ENTPD8 PTPN14 PHLDB3 JPH1 DTX1 MAP4K2 SLC6A6 CIMIP2C DNAJB6 TMEM263 DGKD MLPH GTSF1 CMTM2 HSF4 FEV CFAP53 PTPRE SIRT3 LETM1 ARL14EPL ARHGEF7 OTX1 HGFAC DOLK PLCB2 PLEKHA4 DCTN1 EFNA1 HOXB4 COL2A1 CCDC106 RHBDF1 BEND3 PMM2 FGF6 EEF1A2 PLXNC1 SLC38A3 VRK2 INVS TMEM9 TMEFF1 JPH3 ASIC3 PLCG1 SERPIND1 ARHGAP39 MAMDC4 EPN2 ECI1 SLC75A1 SLC25A31 TXNRD3 CSPG4 PLXNA2 C8G LRRN4CL MAP1LC3C SERPINA12 CEND1 PIPOX LSM4 B3GNT8 REN PAFAH1B3 TBX2 VPS16 PAPOLB ACOT8 CHST8 MFNG GPN1 INS MXRA8 SNCG SPDEF CYB5R3 CLASRP SLC22A31 FAM234A FAM174C RSPH14 RHOF SOX2 DNASE1L2 LIMD2 PDXK ENG LAMB2 C1QTNF5 RESP18 GJA4 KHK FAM180B RGS20 POU3F1 MATN4 TM2D3 RAPSN CABP2 TMEM86B ZPBP GAL AIFM3 SPIB MB21D2 EVPL NTPCR H3-5 IL17B CHAD DIRAS3 DGCR2 TADA2B GABRA1 IRF4 CRIPTO MC1R KLK6 SEMA3B PDLIM4 UBE2I PRDM8 RIN2 BRD3 DBX1 OPLAH BNIP3 VGLL2 FAM229A GABRD HAUS4 LMAN1 XAB2 PGRMC2 LARGE2 RUVBL1 CHRNG CHMP6 BTBD19 CLEC14A APOA1 CHRNA1 MLC1 UBE2J2 LEP UBE2S HYAL2 PCGF3 PFDN6 TSPEAR SUSD2 AMFR ADAP1 ATP2B2 UPB1 PLEKHB1 TRIP6 INKA2 SMPD4 CARD11 STX5 GAL3ST1 FAM163B FGFRL1 STX1A CEBPA EPOR SACK1B NKX2-8 TREX1 CIAO2B CPNE5 PI16 ATG2A HMGA1 TICAM1 TAFA5 ATP6V0A4 TM6SF2 HSPA12B EEF1D TMEM204 MED12L CTNNBIP1 SLC9A3 CACFD1 KALRN CARD9 VAMP2 THAP4 LY6G6C KCNN4 GNB3 ECE1 MYBPC3 NGEF XRCC3 BRI3 MRPL41 GALNT9 CLDN6 SH2D5 BIN2 GPR146 TOPAZ1 CDH22 AP1G2 FOXJ1 TBCB GJA3 CLDN4 RASGEF1A PTGDS GANAB LRRN2 B3GAT1 GLB1 MDK FXYD5 DAZL TCF15 WNT5B RHEB TMC4 ARSA SLC4A2 ACTR3 GAS2L2 AMDHD2 GNA15 RAB15 SOX10 RNF4 TPPP PRR15L LHX1 NUMBL KBTBD12 MAB21L1 CCR10 SPON2 TANGO2 PEG3 PARVG FLOT1 CHP2 ZFP36L2 LYL1 GTF2F2 STAT4 GUCY1A1 ARVCF TPM2 EEF1G ADM2 IFFO1 GFER TMEM200C STOM SFRP2 BMP8A PLAGL1 PLCD1 NCF1 CELF4 PLPP7 WFDC3 IQSEC1 ENTPD2 CD9 EHBP1L1 TPPP3 RUFY4 SLC33A2 ERRFI1 STX3 SPSB4 EAF1 HCAR1 PRDM13 GRTP1
Column: Table_4.XLSX-Table_S4-Unnamed_10
Caption: were driven by the decreased 5mC level and increased 5hmC level (Figure 2A and **Supplementary Tables 4**)  Click here for additional data file

Genes (488): SNAP25 ZMAT5 FBXL16 AK1 TMEM50B CLDN4 SPDEF FOXN3 ECE1 PYGM ASB5 UGT1A1 CACNG1 PRSS8 TAB1 CLN8 NTNG2 ACOX2 GPBP1 MSX1 MYO1C ZPBP CRISPLD2 FBXW5 B4GALNT1 LIMA1 SORBS3 OSGIN1 VDAC1 TRIM17 PLAGL1 MYLK2 EMP3 SERINC2 COLEC11 TPT1 NUP62 KCNJ12 BANF2 TRAPPC12 ARSG MAPKAP1 GJC3 TENT4A COL17A1 TBC1D24 SMCO4 CCDC92 POR ESAM CDRT4 TJAP1 NDST1 GNG12 SLC52A3 GML TF GGACT TMEM45B SERPINA10 AFAP1 HPCAL1 SLC35G2 CHST6 TNFRSF12A SLC6A6 FAM110B NCAPG2 CHRNA1 AUNIP OSR2 ITPRIP CFAP45 TBC1D5 WWP1 MYADML2 TMEM200B PEMT CSK ATP8B1 B3GNT2 GNA11 DNMT3A RBFOX3 TRABD MRPL23 CDC42SE1 COQ8A MIOX JAKMIP1 ST3GAL4 ABHD16B STAT3 CDH15 TAFA4 VAMP8 CD151 KIAA2012 CHST10 BCL6B NKPD1 WDR33 SMIM5 RNASEH2A CMBL LPIN1 MACROD2 FAF1 PECAM1 IGF2 FXYD1 ITGBL1 AHCY EIF3M RASGEF1A ERP44 LOXL4 PTPRF TMEM14A RASL10B SERPIND1 DPP6 CALY SLA RASA1 PI4KA PHETA2 PLSCR4 CARD9 FAM234A COL8A1 RALYL GPR37L1 GSDMD NFKB1 PC ELMO1 PKNOX1 DCLK1 DYNC1I1 SLC39A11 DHCR7 UBE2J2 TRADD SGK2 ZNF667 ZBTB7A TEX29 BRD3 NKG7 ARF1 RSPO1 S1PR2 TMIGD3 PDGFRB LRRC8A TSPAN14 APLNR FOXS1 CCDC8 MBP CELF1 ZBTB7B BANP METTL6 GJB5 POMK RFX2 SLC5A11 CALCA MAPT HGFAC SLC35H1 HHATL PDYN WASF1 MYF5 ZER1 PRR19 SARDH MARK2 FOXI1 ADCK5 PRPH KLHL29 RAB30 VSIG8 TSPEAR APBA2 LDHA TMEM266 ENKD1 WDR5 PCGF3 MYT1 HMGA1 ENTPD8 RER1 PCMT1 GSTT2 CPQ ZNF70 BNIP3L SELENOV NR4A1 PKIG LPP APBB2 GATAD2A PTK2 MYH9 SLC22A6 CDH11 TAGLN TMEM169 SCAMP4 MYO9B DUSP14 TMEM229B PTH1R ATP6V1H F13A1 CNTFR RAF1 PNMT TMEM177 GPR62 ZC3H7B CDIP1 PCBP3 RAB34 CAMKK2 AKT2 MYOZ3 EVA1B GPR183 TFEB ADGRG1 SEMA4D TMEM204 SPRY4 CARHSP1 ISOC2 PITPNM2 RAB7A CHRNG SOX15 CLDN1 EFEMP2 WASHC1 CLDN18 RBFOX1 KIAA1549 HNRNPA2B1 DNAJA1 TNNT2 TP53I11 VASN RHBDF1 WSB2 AGPAT4 VRK1 PLEKHB2 MS4A1 SMOC2 NHLH2 ANO4 METTL21C BCAS1 TNFRSF19 TGFBRAP1 TNS1 CHST12 SV2B MAG KLC1 LRRN2 PLAT LRRC8D GAL3ST1 BTD IP6K2 RALGPS1 ADGRL1 NCAN TNIP1 EPN2 COL1A2 FERMT3 PEBP4 TPST2 CLDN7 PLEKHA6 SYNE3 PEG10 TNNT3 DCUN1D3 GNA15 RALA SLC7A4 CSGALNACT1 CRYBG2 TTC22 ANKRD9 HSD17B14 BMAL1 CFAP73 RBMXL2 FAM120B EEF1D ELOVL5 RXRA ST3GAL2 ATG7 HAPLN3 CSNK1G2 HDAC5 RNF183 EMILIN1 RHOC MZF1 SYTL2 ADCY7 GPR146 FGFRL1 LITAF IRF2 SLC16A3 FFAR3 ACTB ZNF133 NTF3 NAP1L4 PPARA IKBKE SCAP PPP1R16A GNAS STAMBPL1 PEG3 PRXL2A CSNK1E LYPD4 TC2N HYAL3 TSNARE1 SRSF10 TP53I3 GNB1L BLCAP UPK2 PAX6 GRK1 CDX1 UNC93A SLC38A3 PTK2B TMEM184A MAB21L1 PDCD1 LRRC3B IRAG1 TH SLC19A1 RAP1B PAPOLB DHX34 CLDN10 WSCD1 HS3ST5 WFIKKN2 PLEKHF1 PAQR6 CTNNBIP1 PSTPIP1 TPRA1 MFNG SGMS1 GPRC5B AQP4 FHL2 MOB3B IL34 NEK6 ZDHHC3 EPHX1 KRTCAP2 GSG1 KRTCAP3 ZNF444 TPM2 AIFM2 B3GNT9 TNFRSF1A MRGPRF RNF4 TMEM109 ELMOD2 HMOX2 PRKCD FOXP1 CARD11 BGLAP SCN5A SLC20A2 GFER HTATSF1 MEF2B SLC16A7 ACTR3 DTNA SLC66A1 ILDR1 STARD10 ITGB2 BID HMBOX1 PACSIN3 RHBDL2 INS CD59 CRYGD FARS2 TSPYL5 H3-5 CAPN5 CACYBP CRYBB3 CHRM4 PPARD DHX32 MDM4 TESMIN MAPRE3 ANXA11 FOSL2 MT1E GALNT13 ARHGEF16 CNGA3 LRRC61 GBGT1 PPP1R13L ISCA1 PAK4 SOX30 PACSIN1 RHEB NECAB2 ZNF514 CTTN SLC12A2 RNF167 MS4A13 GGT1 IFT70A HOXA3 RAP1GAP SYCE3 SEPHS1 SLC6A9 DNAJC5G SNRPN CUEDC1 BAZ2B PTGDS ALDH3B1 FBXO17 S1PR5 GNB1 TRAF5 PDPR RALB ATP6V1B1 CYRIA GSN OTOG CSNK1G3 ZAP70 APOE PRR15L TMEM225B FURIN TSPAN18 CCL25 FKBP6 ATP2B2 C1QTNF5
Column: Table_4.XLSX-Table_S4-Unnamed_11
Caption: were driven by the decreased 5mC level and increased 5hmC level (Figure 2A and **Supplementary Tables 4**)  Click here for additional data file

Genes (545): CELF4 RALGDS NAT9 EEFSEC RANBP3 KCTD10 AMPD2 PADI4 ARHGEF4 GTF3C1 TAFA5 TOM1L2 COMT TWIST2 GPAT4 ING5 LRRC8A MYMK SLC2A6 EFHD2 FNBP1 COTL1 LDLRAP1 IZUMO4 ZFAND2A DCAF15 BEST4 GET4 SMG6 VAMP2 CHRM1 FOXN3 SLC27A1 LPCAT3 SH3BP5 NFIC TPRA1 FLNB LSP1 MLC1 NRGN PRKRIP1 FGFR3 BOD1L1 CCNK MRPS25 MPC1 SAMD10 AP1M1 MMS19 SGSM1 HPCAL1 SLCO4A1 MADD SRP68 KANK2 MBP CHPF2 MRGPRF DXO TRMU ARFGAP1 ANXA6 MOB3B MRGBP NR2C2 RAB8A GFER BATF3 SNN IFFO1 ELAC2 TBC1D14 PTPN1 ALKBH4 RNASET2 SLC25A29 MXD4 TMEM127 GATB DLX1 LFNG MBOAT7 TRPV4 ZNF524 TRMT61A LIMD2 FZD1 FGFR1 KLHL25 MTMR3 CDC34 MNT KDM8 CYSRT1 TNFRSF1A LRFN3 RPS6KA5 CTDSPL WDR37 RAB20 SMIM12 PCBP4 RBM19 RGS11 NUDT16L1 THEM6 TADA2B ATP13A2 GNAS FAM222A SCAMP4 TENT4A SLC35H1 UBALD1 AREL1 ASIC2 MLXIP NKIRAS1 SNCB PDGFRB CAMKK1 ARID4B USP22 MTUS1 NHERF2 RARA CARD11 ARF4 TAPBPL CDC42EP3 SMARCB1 MNMIP1 ABHD17A KCTD5 RAB11FIP5 CUL1 GDF6 ZHX2 RAB35 PGP CSNK1D MGRN1 PTCRA BCL2L13 USP20 ENTPD6 NRDE2 NRXN3 LMF2 TGFBR2 EXOC3L4 FEZF2 PAQR3 LEF1 EFCC1 ST14 ATG13 BORCS8 TGFB1I1 MAEA MGLL OGDH RASD2 RNF114 SLC67A1 CRTC1 NR2F1 CHD2 F12 PLCD1 NDE1 ARHGDIA FAM234A ACP2 LPCAT1 PLCG1 UCK1 DGCR8 BCL2L11 MIEF2 CFAP119 ULK1 KDELR1 FARS2 ZFTRAF1 OSBP2 PACSIN1 BID CHI3L1 KLF6 FANCA RXRA TMEM184A DNMT3A FIZ1 SYBU CDC42BPG PHLDA2 DUSP7 AXIN2 HEPACAM C1QC PLEKHM2 QSOX1 ZNF592 CAMK1G ABCA3 KCTD13 KLF15 CALY MALL SPI1 RDH13 AGK UQCRC1 PIK3R2 APBA2 RER1 GDPD5 CC2D1A MAPK8IP2 LARS2 AXIN1 THY1 RABL6 GNMT ARHGAP35 CALM1 LRRC10B TM7SF2 PHACTR1 TMUB1 CACNG1 SERBP1 SARM1 AP1B1 TMEM240 PFKFB3 TMEM9 COL12A1 ARIH2 GNB1L TSPAN14 MDH2 ADRB3 NHLH2 POLRMT PWWP2B ITGB5 VIPR2 EPB41L4A TMEM80 PINK1 HGS TCF3 FBH1 FEM1A MED19 PLEKHA4 ANGPTL2 PNPLA2 CALM3 GALNT9 RNF126 RNF186 CELF1 KCTD15 CHID1 NOXA1 EPS15L1 SLC39A4 IL10RB SLC25A22 BAIAP2 CYB561 MCAT IL16 VIPR1 AFAP1 PANK4 CLEC3B SPSB3 COL27A1 DBH FADD VOPP1 GABRD CAMSAP1 TBC1D13 DTX2 SELENOM DTNB GNAI2 PLK1 WDR45B NDEL1 SLC9A3 ACO2 BAZ1B PDCD1 AP2A2 PPARD MAPK8IP1 PRRT1 KLHL17 GJB3 XRCC3 BRD3 TOLLIP CHCHD10 EHBP1L1 SLC20A2 PPP6R3 ATP6V0E2 RRAS SURF4 MARCHF8 CDK18 RAPGEF3 LIMK2 CCDC97 SLC7A5 LMF1 ISY1 P2RX4 TCF20 CSDC2 KAT14 EIF2AK1 CAMK2B ACOT11 EZR NAA40 RHBDD2 STK25 TNFRSF6B GALNT17 LRRK1 NUDCD3 KPTN CLIC3 MAP4 GATD1 RASA3 OSBP PEG3 TANGO2 POMT1 AGXT MOB2 EVL ANKRD13D PKP1 MFAP4 CIRBP ADGRB1 IRX4 SLC12A5 RASSF3 ZNF444 GLIS2 COMMD9 SLC4A10 ANKH CYP11B1 ATP8B2 EDF1 CTU1 LENG8 ING1 BYSL PCID2 RAB11B ST8SIA5 CLCN6 POU3F1 CPLX1 CXXC5 TTYH2 SLC39A13 XPC GRK1 LTBP3 MKRN2 FADS2 LYSMD4 SLC25A19 LPAR5 STX6 TXNRD2 ZNF74 SPATA2 RNF185 PIANP UROS RPS6KA2 NAPA NATD1 D2HGDH TBCD TRABD EHMT1 TFDP1 RAB40C PADI1 SOX10 SHISA5 ALPL SPON2 LRCH4 KAT5 PLA2G2F SHANK3 RCC2 INHBB PRKDC HRAS STPG1 TAGLN PRODH HOXB4 PGS1 MAPK8IP3 HEYL LRRC47 LIMS2 CAPS FHOD3 SERPINB6 EFNA5 DLL4 GAK GATA4 STX3 MAPKAP1 FBXW8 MYLK2 ACACB JSRP1 TRAF3 ORAI2 NPTX1 HDAC7 CBX6 MRPS2 SH3BGRL3 COLQ COX19 CDK5R1 HOXD4 SLC38A12 GIGYF1 VWA1 JAG1 TP53I11 PLXNA2 NDUFS6 AKT2 TPRN SSH3 PLPP7 FBXO32 GALNT16 IMPDH1 SMTN SCRT1 PHF19 ARHGAP10 TSPAN32 LMAN2L MLST8 ZNF362 RAB7B RAPGEF1 RNF122 DTX1 UFD1 CACFD1 CACNA1A LIMK1 MPRIP MAPRE2 SPOCK2 ZNF746 GRK6 AVPI1 EIF3B EMX1 JPH1 SYNDIG1 UBTD1 SLC25A25 NECAP2 NR1D2 ESYT1 NUP210 UBE2E2 TNFRSF10D STARD5 LOXL2 GATA2 PSD P2RX5 DDA1 KLHL18 SLC6A11 PDK2 MAPT HLX CHMP4B GRAMD4 ID3 RNF44 SULT4A1 DCAF7 SPECC1L CSK SLC66A2 CUEDC1 ARHGEF7 LEMD2 SH3GLB2 RBFOX3 KCTD7 IQSEC1 PTPN7 GPRC5C STK40 RANGAP1 PCIF1 NAIF1 POFUT2 IER2 CYGB CAVIN3 PHYHIP THAP3 ASB1 SEMA6A DAGLB RAF1 RABIF COLGALT1 NAA60
Column: Table_4.XLSX-Table_S4-Unnamed_14
Caption: were driven by the decreased 5mC level and increased 5hmC level (Figure 2A and **Supplementary Tables 4**)  Click here for additional data file

Genes (842): RET ITIH5 GRTP1 DAGLA PHACTR1 GNA11 TRAF3 TMEM150B TMEM80 MRM1 SLC12A4 PISD AMN SULT2B1 DCAF15 CACNA1A FGF9 GTF2F1 TFPT DLX1 PDXK ATP6V0D2 RUVBL1 DBH TSPAN4 CCR6 TULP1 CELF1 CCND3 RASSF4 SNAI3 MSX1 SPTAN1 SLC12A9 ASPHD1 BSDC1 NAA40 PITX1 CFDP1 PAOX KCNB1 CARS2 NOP14 FASTK MYMK POLR2I ENTPD8 WASF2 FARS2 LMOD1 RAB20 DVL1 NADSYN1 ZFAND3 MICALL2 SDHAF3 DTX3 PPP5C SMG5 SRSF2 OBSL1 DDN DEGS2 MRPL21 JMJD6 ZNF335 ZMAT5 CLRN1 NUFIP1 PARVB DCTN5 TMEM134 NME3 CSRNP3 TROAP MBOAT7 DTYMK TRPC4AP CLDN4 STX1A BANP BRD9 CORO6 FOXH1 FNDC11 C8G GALNT16 GRINA CTTN VASN SIVA1 GSTT1 NFKB2 ICA1 PMM1 PRM2 GPHA2 AZGP1 CRY2 RTN3 GNMT LAMTOR4 FAM168B CATSPERH SELENOM PRF1 TLX3 PRXL2B PRKCSH TRIM67 PADI2 CUL1 TREX1 DDX49 BLCAP TMEM43 SLC7A9 CTSF RAP1GAP NAE1 WDR74 CBX8 TNFRSF18 FGFRL1 HSD11B2 SLC35A4 CREBBP PAXX ATP6V0C CYSRT1 SLC29A4 IRX6 TRAP1 MFAP2 LMNA LHFPL6 APBA3 TECPR2 LRCH4 LDLRAP1 VAMP1 ATP6V0A4 PLA2G3 LSP1 ESPNL TMEM120A COMT HM13 TNFSF12 ZACN MOB2 CPSF4 NDUFB7 LIF LSS CDIP1 BCL2 PHF21A DERL3 CST6 EVA1B CTSD TG LPIN3 F7 ZNF787 NUP210 PEX6 PDIA2 ODF2 HAGH PPP1R11 NKX2-2 MINK1 LMF1 CSF3 ATP4B SLC5A10 VDAC3 RASA3 DGKD SLC7A1 NPAS1 KCNG1 AGPAT1 PTPRCAP SYMPK LSM4 ACAD9 PPP1R42 MSX2 MRTFB APMAP FGF4 PLEKHM2 NIBAN1 TUBB4B FICD SYNRG SPRN ZBTB40 GPBP1L1 PWWP2B EFCC1 ZNRF1 ECE1 GSDMD ADCK5 TUBGCP2 MRPL2 CIB1 BET1L EPS8L1 SMAD7 CELSR2 COPS6 MOG SLC43A1 PLCL2 CASKIN2 MYBPC3 TPPP GPAT4 DGCR2 PI4K2A RASGRF1 PLEKHA4 TPRA1 CIMIP2B COL6A2 ANKRD10 ZFYVE21 TMEM225B LRWD1 MPEG1 NAP1L4 RCC2 RAPGEF1 DPP6 SYT12 PDGFB DYNLRB1 ITPKC ARC BIN1 DMAP1 LPIN1 HOXA9 MAMDC4 B3GAT1 PKN1 ADRA1B RAD23A CAPS GTF3C5 TH CENPX PAQR4 ALLC PRPF8 EIF2AK1 TRABD SPON2 ATG4B YIPF2 NDOR1 UCK1 PRKAR1B LYNX1 ERMARD DTNBP1 PTGER1 ASCL2 EXOC6 EMP2 TMEM140 SCYL1 GSX2 SMOC1 DLX3 VSIG2 TNFRSF13C B3GALT4 PLSCR3 CIAO3 RPS6KB2 LYL1 SSBP4 LETM1 HIC2 ABL1 TRAPPC6A TSC22D4 FOXN3 FAM180B SENP2 SGO1 GNB2 RBFOX2 GMDS PRDM12 NFIC AAMP LAMP1 PCBP3 INPPL1 UBXN11 LZTR1 SSNA1 RHBDD3 RAMP3 EMID1 IGLON5 AGO2 DALRD3 SREBF1 SGSM3 UBTD1 PLCG1 UBE2I PSMG3 PCSK7 ABCB9 COX19 BNIP3 NAALADL1 VCF1 GNA12 GNPTG EEF1AKMT1 CADM3 DGKQ TXNRD2 MAPK4 ANTKMT ACSF3 COL10A1 MED15 CDK11B BRI3 PMM2 EXTL3 GATAD2A LRRC71 RARRES2 CHST8 PTGIR UBE2L6 ANO10 ZER1 PSMC1 TSSK1B PCBP4 EOMES BOK MFRP GPR62 IMPDH1 CILP2 SPP2 ZBTB46 INTS7 TBC1D17 PXDC1 SLC2A6 SLX9 ARSA GAMT TMEM114 PES1 EEF1D ACAA1 OTUB1 PHOX2A SPACA7 IL27 STOM NECAP2 EDF1 TACC3 RUVBL2 PFDN2 FZR1 MLC1 PYGM LAMC1 HOXB7 SHANK3 ELL SFT2D1 PNPLA2 MRPL23 PLK1 UBR4 MRPS2 RPL28 RASL10A DDOST BCAS4 ADRM1 CEND1 PANX2 ECI1 FGF22 PITPNM2 NDUFV1 TSNARE1 RXRB NDUFS6 OSR1 QSOX1 BARHL1 AIMP2 CHST13 HHEX CLASRP GABRD HK3 MDK DNASE2 TMEM102 UBE3C POLR2J NSMCE1 LSM10 CRELD1 MYO1D PDCD1 ADRA2A ZDHHC5 BCKDHA PRMT2 SLC22A23 CDH15 LRRC61 ID2 DDB2 TNFRSF25 STRADA SCRT1 PLK3 IFNK TAOK2 TNNT3 ATP9B DVL2 CYP24A1 GAPDH THOC6 AP2A2 B4GALT2 ZNF74 GID8 ZNHIT2 ARHGEF25 FAM234A PCGF3 CHCHD10 ID1 POLB MGAT4B GLB1L EHD1 METAP1D PI4KA SLC48A1 CIPC SZRD1 CAMK2B TOMM40L MUS81 SMG6 EPN1 TRAPPC2L ZNF444 NHLH2 EIF1AD TRMU CLDN3 PPIF COLEC11 BIN3 ANKS3 B3GAT2 SELENOO ACADVL SPSB3 RIMS3 POFUT2 MAP3K14 RXRA FIGNL2 MXD4 RHEB HOXA3 LSM7 PEX16 PGS1 HGFAC POLRMT TSPAN32 FOXC2 CUEDC1 CELF4 TARS3 MZT2B USP22 SCGB1A1 ATP13A2 RADIL AFAP1 EFEMP2 USF1 HOXA5 ICAM1 SCO2 PLCD1 TSPAN11 PWWP3A BARHL2 RAB28 MZF1 PEG3 SLC22A31 PHPT1 OSBPL2 TMEM248 TBCD SHD LYSMD1 PDGFA IRX3 TOLLIP ZNF296 TEDC2 CCNK ATAD3A EPHA1 HABP2 RPL36 TECR ZNHIT3 NDUFAF5 XRCC3 HSF1 USP20 EGFLAM RGS11 EZH2 OPLAH COMP FSCN1 LUZP1 UBE2L3 DLX2 CACNA1B MCRS1 MLPH CRAMP1 GRAP2 VANGL2 TAFA5 MTMR4 EIPR1 GFER GRAMD4 SLC27A4 MPRIP CRYL1 RAB7A NRDE2 LIMD1 HOXB1 SPECC1L UBE2T ACOT8 CLK3 TFIP11 NR2C2 STK40 SPNS1 LCAT THRA RCC1L RPN1 JPH3 MTG1 SLC16A3 MKRN2 RANBP3 WDTC1 OTUD7A KCNK7 FNDC5 TCF25 UQCRC1 FDPS CHST3 SURF4 ERI3 RPS6KA2 TBC1D22A KLHL12 AKT2 RPL7A MPIG6B MGRN1 TRAM2 LY86 CHID1 NCAPH2 NDUFA3 GALK1 CTNS BPHL CHAF1B SMARCD3 UBA7 NDST1 CABP1 AURKAIP1 GBX2 KLC3 GGACT TBC1D31 NCLN SUGP1 NXPH3 NUCKS1 ANKRD9 AGXT SIGIRR STAB1 HRAS NUP188 UCN2 LRPAP1 BNIPL DNAJC11 NOS1AP URM1 SNCB CFAP263 DAG1 GAK IFRD2 RNASEH2C PCP2 CAMSAP1 CACNB3 ENKD1 MNMIP1 CHMP4B POLA2 ADCY4 CCDC88B TSR3 FBLN1 RPA1 AP3D1 ING5 SERPIND1 SREBF2 ELAVL1 TNXB MRC2 ESS2 CARMIL3 EMG1 FAM89B TRMT61A PLXNB2 PPIL2 PIH1D1 ILKAP CTDSPL PI4KB MAD1L1 CGREF1 IFITM3 ARHGAP35 GMPPA BLOC1S1 PKP1 LRFN4 C1QL1 PTBP1 ALKBH7 STK25 CFD OPRD1 SNRNP25 UNCX ORM1 HCRTR1 FBXW5 CACFD1 PACSIN1 NTHL1 FDXR POMT1 SH3BGRL3 LMF2 PINK1 SLC7A10 MRPS25 RHBDD2 EFNA4 MAPK1 LOXL1 ELOVL3 CAPZB NDUFA10 GPR107 POLR3H BCAR1 GRIN2C NRBP1 THAP7 VPS25 UNK VILL ITFG2 SWAP70 LFNG GFAP DGCR8 IGF1R MKNK2 ABTB1 FADD CAPN7 EPHB2 BLTP2 TTC9B CLN8 KCTD5 GAPDHS GALNS STAT6 TMEM151B TNNI2 TMEM175 ABI3 GPRC5C TCEA2 NKX3-2 JSRP1 DNAJB6 EEFSEC CBLN1 TMEM160 CERS1 MAPK7 ARMC7 CDK10 KCNH2 METTL26 MSLN SLC66A2 EIF3B TMEM131L CCDC116 TMEM190 AMH INTS10 SNRPD3 ADAM15 YPEL1 GLIS2 SRP68 PCCA BSCL2 RNPEP PREB DET1 HARS1 SMPD4 ARHGEF40 RTN2 UBE2E1 SMARCD2 LEF1 SLC38A12 FAM131A LAMB3 SMTN IRF7 SLC52A2 RBPMS SNAI1 MADD PRSS2 RAB35 BTBD9 NDUFA13 COPZ2 RORC ARHGDIG ALPK2 PTGDS PARD6A DBN1 BUD31 LARGE2 TMEM132A DMRTA2 TEKT4 PEX10 ETHE1 XRN2 GTF3C1 EAF1 LENG1 INPP5D NUBP2 LOXL2 PTPN23 GBA1 TBC1D24 ADAP1 THYN1 STARD10 ZDHHC16 CASTOR1 IFT122 NSG1 GMIP EXOC3L4 CNST KIFC2 MAPK8IP1 GNB1L CLCN7 LGALS2 ITPK1 NTN1 RABIF MRPS18A BTD ERC1 FXYD7
Column: Table_4.XLSX-Table_S4-Unnamed_15
Caption: were driven by the decreased 5mC level and increased 5hmC level (Figure 2A and **Supplementary Tables 4**)  Click here for additional data file

Genes (11): PTMS AK1 GAPDH AIF1L PTGDS CLDN11 CNP BCAS1 CHGB MBP NDUFA11
Column: Table_13.XLSX-Sheet1-Table_S13_Sequences_of_primers_used_in_qPCR
Caption: designed using the Primer Express software (Applied Biosystems, Foster City, CA) as shown in **Supplementary Table 13**  Click here for additional data file

Paper: PMC8503545 (part 2 of 2)
